Paper: PMC5746010
Gene lists read by software from the paper's tables and supplementary files (Rummagene). Names were converted to human gene symbols, whatever the organism studied; row order is not kept.

Column: 13024_2017_Article_232.nxml--Gene_symbol
Caption: ranging from initiation and cargo recognition to autophagosome fusion with endosomes and lysosomes (Table **1**)  ALS-FTD genes and their disease mutations linked to autophagyC9ORF72TBK1OPTNSQSTM1UBQLN2TARDBPFUSVCPSOD1ALS2VAPBSigR1
Genes (10): ALS2 FUS OPTN SOD1 SQSTM1 TARDBP TBK1 UBQLN2 VAPB VCP
